Paper: PMC8261504 (part 104 of 183)
Source: Rummagene, which extracts columns of genes from supplementary tables. Genes are given as human symbols even where the study used another organism, and not in the table's order.

Column: ADVS-8-2101458-s006.xlsx-S_Table_8_1_TCGA-Unnamed_68
Caption: Supporting Table 8.1  Click here for additional data file
Genes (1625): AAK1, AANAT, ABCA1, ABCA2, ABCA3, ABCA7, ABCB4, ABHD15, ABHD4, ABRACL, ACACA, ACAT2, ACKR3, ACO1, ACP1, ACP5, ACSL1, ACTA2, ACTB, ACTG1, ACTN2, ACTN4, ACTR6, ADA2, ADAM12, ADAMTS12, ADAR, ADAT2, ADCY9, ADD2, ADGRG3, ADGRL3, ADH1A, ADIRF, ADORA3, ADRB2, AFAP1L1, AGO2, AGPAT4, AGTR1, AHNAK, AHNAK2, AK1, AK2, AKAP12, AKAP13, AKAP9, ALDH1A1, ALDH1A2, ALDH3A1, ALDH5A1, ALDH7A1, ALG3, ALOX12, ALX4, AMDHD1, ANAPC5, ANGPT1, ANGPT4, ANGPTL2, ANKRD10, ANKRD39, ANKRD52, ANKRD9, ANLN, ANO1, ANP32A, ANXA11, ANXA2, ANXA6, AOC2, AP1AR, AP3M2, AP4B1, APAF1, APEX2, APOBEC3D, APOD, AQP3, ARAF, ARC, AREG, ARHGAP18, ARHGAP35, ARHGDIA, ARHGEF2, ARHGEF6, ARL3, ARNT, ARRB1, ASCL1, ASF1B, ASIP, ASNS, ASPH, ATF3, ATF5, ATF6B, ATIC, ATOH8, ATP11A, ATP13A3, ATP1B1, ATP1B3, ATP2A3, ATP5MC1, ATP5MC3, ATP5MF, ATP6V1A, ATP6V1B1, ATP7A, AURKA, AXIN2, B2M, B4GALT6, BACH1, BAG1, BAP1, BATF3, BAX, BCAM, BCL10, BCL2L1, BCL3, BCL6, BCLAF1, BCOR, BEX3, BGN, BHLHE22, BHMT, BMAL1, BMP1, BMP2, BMP7, BMP8B, BNIP3L, BRCA2, BRF2, BTG1, BTG2, BTRC, BUB1B, C11orf24, C16orf46, C1QB, C1QTNF1, C6, C9orf152, CA5A, CA9, CACNA1D, CACNA2D1, CACNB1, CACNG5, CACYBP, CAD, CALHM5, CALML3, CALU, CARD11, CASP2, CASP3, CASP4, CASP9, CASS4, CAVIN1, CAVIN3, CBX3, CBX5, CCBE1, CCDC127, CCDC3, CCDC86, CCL16, CCL19, CCL21, CCL3, CCL4L2, CCN1, CCNB1, CCNB1IP1, CCND1, CCND2, CCND3, CCNE1, CCNF, CCNG1, CCNG2, CCR2, CCT6A, CD109, CD2, CD24, CD244, CD248, CD2AP, CD4, CD40, CD47, CD52, CD53, CD5L, CD83, CD8B, CDC23, CDC25A, CDC42BPB, CDC42SE1, CDC6, CDC7, CDCP1, CDH1, CDH11, CDH19, CDH2, CDK1, CDK12, CDK17, CDK2, CDK4, CDK6, CDKL1, CDKN1A, CDKN2A, CDKN2B, CDV3, CEACAM1, CEBPD, CELF2, CENPF, CENPU, CEP152, CEP55, CEP57, CEP76, CETN3, CFB, CFD, CFH, CFTR, CHAC2, CHAF1A, CHCHD10, CHCHD4, CHD9, CHEK2, CHI3L1, CHIC2, CHMP2B, CHPT1, CHST1, CHST4, CIDEC, CIMIP5, CIRBP, CITED2, CKM, CKS1B, CKS2, CLCF1, CLDN1, CLDN14, CLDN17, CLEC4E, CLN8, CLPB, CLPTM1L, CLTA, CMBL, CMIP, CMTM4, CMTM7, CNN3, COASY, COBL, COBLL1, COL1A1, COL1A2, COL24A1, COL27A1, COL4A5, COL7A1, COQ7, COX20, COXFA4, CP, CPA1, CPA3, CPED1, CPSF4, CR2, CREB1, CREB3L1, CREB5, CREBBP, CREG1, CREM, CRIP1, CRIP2, CRP, CRTC3, CSE1L, CSF1, CSF1R, CSF2RA, CSNK2A1, CSPP1, CSTF3, CTH, CTNNA2, CTNNB1, CTPS1, CTRC, CTSB, CTSG, CTSH, CTSS, CTSW, CUL1, CUX1, CWC15, CXADR, CXCL1, CXCL10, CXCL12, CXCL14, CXCL8, CXCR3, CXCR4, CXCR5, CYB5B, CYBA, CYCS, CYP1A1, CYP2B6, CYP39A1, CYP3A43, CYP4F2, CYTIP, DAG1, DAP, DAXX, DAZAP2, DBF4, DBNDD1, DBT, DCBLD2, DCTN5, DCXR, DDAH1, DDR1, DDX3X, DEAF1, DEDD, DEFB1, DEK, DHCR24, DHCR7, DHRS4, DIAPH2, DISP2, DLG1, DLGAP4, DLK1, DNAJA3, DNAJB1, DNAJB9, DNAJC3, DNAJC6, DNAJC7, DNAJC9, DNALI1, DNMT1, DOCK1, DOCK4, DPP10, DPYSL3, DRC11, DRC2, DRD1, DSC3, DTNA, DUSP10, DUSP5, DUSP6, DXO, DYNC1H1, DYRK3, E2F2, E2F5, EBF1, EBF2, EBP, ECH1, ECT2, EDC3, EEF1D, EFCAB14, EGR2, EIF1B, EIF3B, EIF3K, EIF4A1, EIPR1, ELANE, ELF1, ELOB, ELOVL5, EMC10, EMP1, EMP3, ENDOD1, ENDOU, ENO2, ENOSF1, ENPEP, ENTPD2, EPAS1, EPB41, EPB41L4B, EPB41L5, EPHA4, EPHB4, EPHX1, EPN3, EPS8L1, EREG, ERH, ERO1A, ERP29, ESPL1, ESYT2, ETS1, ETV5, ETV7, EVA1A, EXTL3, EYA1, EZH2, EZR, F2RL2, FABP3, FADD, FAM13A, FAM168A, FAM174B, FAM20A, FAM53B, FAN1, FANCI, FAP, FAR2, FBLN2, FBP1, FCAR, FCGRT, FCMR, FDFT1, FDX1, FER, FERMT3, FGA, FGF10, FGF18, FGF2, FGF4, FGFBP1, FGFBP3, FGFR4, FGGY, FGL1, FHL1, FKBP1A, FKBPL, FLNB, FLOT1, FLRT3, FLYWCH2, FMR1, FOLR1, FOS, FOXO4, FOXP1, FRMD6, FST, FSTL1, FUT2, FUT4, FXR1, FXYD5, FYB1, FYN, FYTTD1, FZD2, G0S2, GABARAPL1, GABBR1, GABRB3, GABRP, GALM, GALNT12, GALP, GANAB, GAPDH, GATA1, GATA2, GATA4, GATC, GBE1, GBF1, GBP1, GCG, GCH1, GCLC, GCNT3, GDI1, GEMIN2, GGA2, GHR, GINS1, GIT2, GJB3, GK, GLA, GLRA3, GM2A, GMFG, GMNN, GNA13, GNA15, GNAI1, GNAI2, GNB4, GNG4, GNG8, GNL1, GOLGA1, GOLPH3L, GP6, GPC1, GPC4, GPD2, GPLD1, GPM6A, GPR87, GPX3, GRB2, GRIA1, GRIA2, GRK5, GRPEL1, GSK3B, GSN, GSS, GSTA4, GSTM3, GTF2A1, GTF2H3, GTF2H5, GTF2I, H2AC8, H2AX, H2BC13, H2BC15, H2BC3, H2BC5, H2BC9, H3C14, H4C1, H4C12, H4C15, H4C3, H4C8, HADH, HAS2, HBB, HBQ1, HCK, HCN2, HDAC1, HDAC11, HDAC3, HERC5, HERPUD1, HES6, HEY2, HGFAC, HINFP, HINT1, HIP1, HIPK2, HIPK3, HIVEP2, HKDC1, HLA-A, HLA-C, HLA-DMA, HLA-DPA1, HLA-DQA2, HLA-DQB1, HLA-DRA, HLA-DRB3, HLA-DRB4, HLCS, HMGA1, HMGB3, HMMR, HNF4G, HNRNPDL, HNRNPH3, HNRNPL, HNRNPM, HNRNPU, HOXA1, HOXA3, HOXB9, HOXD10, HPCAL4, HPGDS, HPRT1, HRAS, HRCT1, HSCB, HSD11B2, HSD17B10, HSF1, HSPA13, HSPA14, HSPA4, HSPA5, HSPA8, HSPB1, HTATIP2, HTT, ICAM2, ICOS, ID3, IDI1, IDUA, IER3, IFI16, IFI30, IFIT3, IFITM1, IFNA4, IFNA5, IFNGR1, IFRD2, IFT38, IGF1R, IGF2BP1, IGF2BP3, IGFALS, IGFBP2, IGFBP3, IGFBP4, IGFBP5, IGSF3, IL12B, IL15, IL18RAP, IL1B, IL1RAP, IL2, IL20, IL24, IL3, IL33R, IL36A, IL4R, IL6ST, ILRUN, IMPA2, ING1, ING4, INHBB, INMT, INPP5D, INPP5J, IQSEC3, IRAK4, IRF2, IRF2BP2, IRF9, IRS2, IRX4, ITGA10, ITGA6, ITGAV, ITGB1BP2, ITGB6, ITPA, ITPR1, ITPR2, ITPR3, ITSN1, JAG1, JTB, JUN, JUNB, KANK1, KATNB1, KCND1, KCNJ6, KCNJ9, KCNN3, KCNQ2, KDM4C, KDR, KIF11, KIF17, KIF20A, KIF21B, KIF23, KIF2C, KIF3B, KIF5C, KIR3DL3, KISS1R, KIT, KL, KLF4, KLF6, KLF7, KLHL2, KLHL29, KLK3, KLRF1, KLRK1, KNTC1, KPNA2, KRAS, KRT34, KRT7, KRT8, KRT80, KYNU, LAMA4, LAMA5, LAMB1, LAMB2, LAMP2, LAMTOR3, LARS2, LAT2, LBR, LCE1F, LCK, LCN2, LCP2, LCT, LDB2, LDLRAD4, LEFTY1, LEFTY2, LEP, LEPR, LGALS1, LGALS3BP, LIMCH1, LIN28A, LMNB1, LMTK1, LNPEP, LOX, LPCAT1, LPCAT2, LPIN2, LSM2, LTBP2, LY6D, LY6E, LY6K, LYRM1, LYZ, MACROD1, MAD1L1, MAD2L1, MAGED2, MAL, MALT1, MAMSTR, MAN1A2, MAN2A1, MANF, MAOB, MAP2K1, MAP2K2, MAP2K6, MAP2K7, MAP3K14, MAP3K7, MAP3K8, MAP4K4, MAPK10, MAPK14, MAPK8, MAPK8IP1, MAPK9, MARCKS, MAT1A, MATR3, MBL2, MCL1, MCM5, MCM6, MCM7, MCM8, MDK, MDM4, MED11, MED13L, MEF2C, MEGF6, MEP1A, MET, METTL1, MFAP3, MFF, MFN2, MFSD1, MGLL, MGP, MGST3, MIA, MKI67, MKNK2, MLH3, MLLT10, MMD, MMP11, MMP14, MMP15, MMP19, MMP3, MMP9, MNMIP1, MOGS, MORC2, MORN1, MOV10, MPHOSPH9, MPL, MPP1, MPZL1, MREG, MRPL12, MRPL28, MRPS2, MRPS25, MRPS31, MSC, MSH3, MSN, MSR1, MT1G, MT2A, MTERF1, MTFR2, MTHFD2, MTR, MTRR, MTX2, MUC6, MXI1, MXRA5, MYB, MYC, MYCN, MYD88, MYDGF, MYF5, MYG1, MYH3, MYLK, MYO15B, MYO1B, MYO5B, MYOD1, MZB1, N4BP1, NAA30, NACC2, NASP, NCAPD2, NCF4, NCK2, NCOA1, NCOA2, NCOA6, NCOR2, NCS1, NDP, NDUFB10, NDUFC1, NDUFS2, NDUFS7, NDUFS8, NEFH, NEIL1, NEIL3, NEK6, NEMP1, NFATC1, NFATC2, NFE2L2, NFIB, NFIL3, NFIX, NFKB1, NFKB2, NFKBIA, NIBAN3, NID2, NKX2-2, NLRP3, NNMT, NOP2, NOTCH1, NOTCH2, NOXO1, NPFFR2, NPHP1, NPHS1, NPR1, NPR3, NPY2R, NRAP, NRAS, NRBF2, NSD2, NSF, NT5DC2, NTF3, NTS, NUAK1, NUCB1, NUCB2, NUCKS1, NUFIP1, NUP214, NUP98, NXPH4, OAS3, OAZ2, OBSL1, OCRL, ODAD1, OGN, OLFML3, OLR1, OPHN1, OPN3, OPTN, OR1D2, OR1L8, OR51A7, OR52J3, ORAI1, ORAI2, ORC4, OSBPL8, OSR1, OTOP1, OTULINL, P2RX4, P2RY10, PABPN1, PACSIN3, PADI6, PAK1, PAK2, PALB2, PALM, PAN3, PARM1, PARN, PARP11, PARP4, PC, PCBP2, PCDH19, PCDHB12, PCDHB2, PCDHB7, PCGF2, PCMT1, PCNA, PCOLCE2, PDCD4, PDE4B, PDE4C, PDGFA, PDK1, PDK4, PDLIM1, PDPK1, PEBP1, PEDS1-UBE2V1, PERP, PF4, PFKL, PFN2, PGAM1, PGK1, PGLS, PGM3, PHF10, PHF3, PHKG1, PHLPP1, PIGL, PIGO, PIGP, PIK3C2B, PIK3R1, PIM2, PIM3, PIP4K2B, PIP5K1A, PITX2, PIWIL1, PIWIL2, PKDCC, PKM, PLA2G2D, PLAAT2, PLAU, PLCB1, PLCB2, PLCB3, PLCG1, PLCG2, PLEK2, PLEKHA2, PLEKHA6, PLK4, PLN, PLPBP, PLPP3, PLS1, PLXDC1, PLXNA3, PMAIP1, PMP22, PMS1, PNMA8A, PNP, POC1A, PODXL, PODXL2, POLD1, POLD2, POLE, POLG, POLR2B, POLR2F, POLR2L, PON2, POP1, POSTN, POTEM, POU2F2, POU6F2, PPARD, PPARG, PPARGC1A, PPIG, PPIH, PPIL2, PPM1D, PPM1H, PPP1R16B, PPP1R3C, PPP1R3D, PPP2R1A, PPP2R2A, PPP2R2D, PPP2R3A, PPP2R5E, PPP4R3A, PRC1, PRDX6, PRELP, PRG2, PRIM1, PRKACG, PRKAR2A, PRKAR2B, PRKCA, PRKCSH, PRKN, PRKRIP1, PRMT6, PROCR, PROK2, PRPF8, PRSS23, PRSS3, PSD4, PSEN2, PSG1, PSMA5, PSMA6, PSMA7, PSMA8, PSMB6, PSMB8, PSMC1, PSMC2, PSMC3, PSMC4, PSMC6, PSMD1, PSMD12, PSMD13, PSMD4, PSMD6, PSMD7, PSME1, PSORS1C2, PTBP3, PTCH1, PTEN, PTGDR2, PTGDS, PTGER3, PTGS2, PTK7, PTMS, PTN, PTP4A3, PTPN1, PTPN11, PTPN12, PTPN14, PTPRCAP, PTPRE, PTPRF, PTPRK, PTPRO, PTS, PTX3, PVALB, PVR, PWP1, PXMP2, PXN, PYCR1, PYCR2, PYGL, R3HDM1, RAB11B, RAB20, RAB2B, RAB40B, RAB5C, RABEP1, RAC1, RACK1, RAD1, RAD18, RAD51, RAF1, RAN, RANBP1, RANBP2, RAP1A, RAPGEF1, RAPGEF3, RAPGEFL1, RAPSN, RASA4, RASIP1, RASSF2, RASSF4, RB1, RBCK1, RBFOX2, RBM39, RBM8A, RBP1, RBPJ, RDH11, RECQL, RELB, RETREG3, REV1, RFWD3, RFX3, RGN, RGS1, RGS17, RGS2, RGS5, RHOB, RHOBTB3, RHOH, RHOQ, RIC8A, RIMS1, RIN2, RIPK3, RIPOR2, RNASE3, RNASEL, RNF114, RNF115, RNF125, RNF138, RNF144B, RNF169, RNF19B, RNPEP, RO60, ROCK1, RPA2, RPF2, RPIA, RPL10A, RPL12, RPL15, RPL22, RPL23, RPL24, RPL28, RPL32, RPL37A, RPL38, RPL4, RPLP2, RPS16, RPS27, RPS27A, RPS6KA3, RPS6KB2, RRAGC, RRM1, RRM2, RRP1B, RSAD2, RSF1, RTEL1, RTF2, RTL4, RTN1, RUFY3, RUNDC1, RUNX1, RUNX1T1, RXRB, RYK, S100A12, S100A4, S100A9, S100G, S100P, S1PR3, SACK1B, SACS, SAMD9L, SAT1, SBNO2, SCAF4, SCD, SCGB1D2, SCIN, SCN1B, SCN4B, SCO2, SCX, SDC4, SDHA, SDHD, SEC13, SEC24D, SECISBP2L, SELENOI, SELENOW, SEPHS1, SERPINC1, SFI1, SFRP2, SFRP5, SFSWAP, SGCD, SGCG, SGMS2, SGO2, SGPL1, SGPP1, SH2D3C, SH3BP5, SH3RF1, SHE, SHMT1, SIDT2, SIGLEC5, SIN3A, SIRPA, SIVA1, SKP1, SLA, SLC16A3, SLC16A5, SLC17A6, SLC17A7, SLC17A9, SLC19A1, SLC1A2, SLC1A7, SLC25A10, SLC25A29, SLC25A30, SLC25A37, SLC29A2, SLC2A13, SLC2A3, SLC2A8, SLC2A9, SLC31A1, SLC38A1, SLC39A11, SLC39A4, SLC39A6, SLC39A8, SLC43A2, SLC43A3, SLC44A1, SLC44A2, SLC5A3, SLC5A6, SLC6A20, SLC7A1, SLC7A10, SLC7A2, SLC7A6OS, SLC7A8, SLC9A5, SLCO1A2, SLCO2A1, SLFN12, SMAD1, SMAD2, SMAD5, SMAD6, SMARCD3, SMC4, SMG1, SMO, SMPD2, SNAI2, SNCA, SNURF, SOCS4, SOD2, SOD3, SON, SORBS1, SOS2, SOWAHD, SOX15, SOX2, SOX4, SOX6, SPAG1, SPAG9, SPATS2, SPC24, SPDL1, SPHK1, SPINK2, SPINT1, SPP1, SPRR2F, SPRY1, SPTBN1, SQSTM1, SRCAP, SRPRB, SRPX, SRSF1, SRSF7, SRSF9, SRY, SSNA1, SSR1, ST13, ST3GAL1, ST6GALNAC4, ST6GALNAC5, ST8SIA4, STAC2, STAR, STARD3, STARD8, STAT1, STAT5A, STIM2, STIP1, STRADB, STX19, SULT1A2, SULT1C2, SUPT20H, SUSD4, SVIL, SYPL1, SYT4, TACC3, TACSTD2, TAF1A, TAF1D, TAF5, TAGAP, TAPBPL, TAX1BP1, TAX1BP3, TBC1D10C, TBCA, TCF21, TCF7L2, TCFL5, TCIRG1, TCOF1, TDRKH, TENM1, TENT2, TENT4A, TES, TFPI, TGFB2, TGFBI, TGFBR1, TGFBR2, TGIF1, TGS1, THBS1, THUMPD3, TIAM2, TIMP2, TIMP3, TJP1, TJP2, TK1, TK2, TLE1, TLE4, TLR3, TM2D2, TM4SF1, TM7SF2, TMBIM4, TMEM120B, TMEM123, TMEM125, TMEM132A, TMEM158, TMEM176A, TMEM243, TMEM268, TMEM38B, TMEM43, TMEM64, TMEM71, TMOD3, TMPO, TMPRSS11D, TMSB15B, TMT1A, TMX1, TNFAIP2, TNFAIP3, TNFAIP6, TNFRSF10B, TNFRSF21, TNFSF10, TNFSF9, TNNC2, TNNT1, TNNT2, TNPO1, TNS1, TNS3, TOM1, TOMM40, TOMM70, TOP2A, TOP2B, TOP3A, TP53, TP53I11, TPD52, TPH1, TPM1, TPM4, TPPP3, TPR, TPSAB1, TRADD, TRAF3, TRAF6, TRAIP, TRAM1, TRAPPC1, TREM1, TRIB3, TRIM15, TRIM21, TRIM22, TRIM62, TRIM63, TRIM69, TRMU, TSC22D1, TSKS, TSPAN3, TSPAN7, TTC24, TTC9, TTPA, TUB, TUBA1A, TUBA4A, TUBB, TUBGCP2, TUG1, TXN, TXN2, TXNIP, TYMS, TYROBP, UBA52, UBA7, UBE2C, UBE2D1, UBE2J2, UBE2L6, UBE2M, UBE2O, UBE2S, UBE4B, UBP1, UBR1, UBXN6, UCHL1, UCHL3, UCK1, UCP2, UFL1, UFM1, UGT2B4, UNC13B, UNC50, UNC5B, UNG, UPF2, UQCRQ, URI1, UTS2, VASH2, VASP, VAV1, VCAM1, VCAN, VDAC1, VEGFA, VEZF1, VGLL4, VILL, VOPP1, WAPL, WARS1, WASF1, WBP11, WDR12, WDR19, WDR4, WNK2, WNT16, WNT2B, WNT9B, WSB1, XAB2, XBP1, XIAP, XPA, XRCC5, YAP1, YBX3, YKT6, YPEL5, YWHAZ, ZBED8, ZBTB10, ZBTB35, ZBTB43, ZC3H15, ZDHHC14, ZEB1, ZFP36L2, ZFP62, ZFX, ZKSCAN4, ZKSCAN8, ZMYND10, ZMYND8, ZNF207, ZNF211, ZNF286A, ZNF337, ZNF367, ZNF444, ZNF468, ZNF518A, ZNF595, ZNF654, ZNF671, ZNF703, ZNF746, ZNF821, ZNF827, ZNRD2, ZRANB3

Column: ADVS-8-2101458-s006.xlsx-S_Table_8_1_TCGA-Unnamed_69
Caption: Supporting Table 8.1  Click here for additional data file
Genes (1608): AAAS, AARS2, AASS, ABCC11, ABCC3, ABCE1, ABCG1, ABCG2, ABHD1, ABR, ACACB, ACADM, ACAT2, ACKR3, ACOX1, ACSL5, ACTB, ACTC1, ACTN1, ACTN4, ACTR3, ACY1, ADAMTS3, ADCY6, ADCY9, ADD1, ADGRF4, ADGRG1, ADGRG2, ADH7, ADHFE1, ADIRF, ADISSP, ADNP, ADRA1D, ADRB3, AEBP1, AGRN, AGRP, AGXT2, AK3, AKAP19, AKIRIN2, AKR1C2, AKR1D1, ALDH1A1, ALDH2, ALDH3A2, ALDH3B2, ALDH4A1, ALDOA, ALG3, ALG6, ALMS1, AMER1, AMH, AMPD1, ANAPC1, ANAPC13, ANAPC2, ANKH, ANKRD33B, ANKRD37, ANXA1, ANXA3, ANXA5, AOC3, AP1M2, AP1S2, AP2M1, AP4B1, APBA3, APEX1, APH1B, APMAP, APOBEC3B, APP, AQP3, ARAP2, ARG1, ARG2, ARHGAP1, ARHGAP18, ARHGAP22, ARHGAP25, ARHGAP26, ARHGAP29, ARHGAP5, ARHGEF12, ARHGEF4, ARHGEF9, ARID5B, ARL1, ARL4C, ARL6IP5, ARMCX5, ARPC2, ASB5, ASMTL, ASPA, ASPM, ASPN, ASTN1, ATAD3B, ATE1, ATF3, ATM, ATOX1, ATP11B, ATP13A3, ATP2C1, ATP5F1D, ATP5MC2, ATP5MG, ATP6V0D2, ATP6V1B2, ATP6V1C1, ATP6V1C2, ATP6V1E1, ATP7B, ATXN2, ATXN7L3B, AURKA, B3GNT5, B4GALT3, BAIAP2, BATF, BBIP1, BCAP31, BCAT1, BCL11A, BCL2A1, BCL2L1, BCL2L11, BCR, BDH2, BDKRB1, BHLHE40, BIRC2, BLCAP, BLNK, BLVRB, BMAL1, BMP7, BRAF, BSDC1, BST2, BTBD3, BTD, BTG3, BTN3A2, BUB3, C17orf58, C1QBP, C1orf159, C5orf34, C7, CA1, CA12, CABYR, CACNA1G, CACNA1I, CACNA2D2, CACNA2D4, CACNB2, CACNG4, CACYBP, CAD, CADM1, CALB1, CALM2, CAMK4, CAMKV, CAMTA1, CANX, CAP2, CASP5, CASP9, CAST, CASZ1, CAT, CAVIN2, CBFA2T3, CBS, CBX4, CCDC170, CCDC6, CCIN, CCL2, CCL20, CCL3, CCL3L3, CCL5, CCNA2, CCNB1, CCNC, CCND1, CCND2, CCND3, CCNE1, CCNE2, CCNK, CCR10, CCSAP, CCSER1, CD14, CD163, CD19, CD200, CD320, CD34, CD3D, CD40, CD44, CD69, CD74, CD79A, CD82, CDC25A, CDC40, CDC42, CDC42EP3, CDC45, CDC50B, CDC6, CDH1, CDH6, CDK1, CDK2, CDKN2A, CDKN2B, CDKN2C, CDR2L, CDT1, CEBPE, CELA1, CELSR3, CEMIP2, CENPA, CENPE, CENPF, CENPN, CENPU, CENPV, CEP290, CEP97, CERS2, CFD, CFH, CFLAR, CHAF1B, CHCHD5, CHKA, CHMP2A, CHMP4A, CHN1, CHPT1, CHRNB1, CHST13, CHURC1, CIDEC, CISD3, CITED1, CITED2, CKAP4, CKB, CKM, CLCN3, CLDN20, CLDN9, CLEC10A, CLEC4F, CLIC4, CLIC5, CLK3, CLMN, CLN6, CLPTM1L, CLU, CMC1, CNN3, COL14A1, COL16A1, COL17A1, COL18A1, COL19A1, COL1A1, COL24A1, COL4A2, COL4A5, COL5A1, COL5A2, COL6A1, COL6A2, COL9A1, COMP, COQ3, COX6C, COX7C, COXFA4L3, CP, CPA4, CPE, CREB1, CREBBP, CRHBP, CRHR1, CRIP1, CRISP2, CRISPLD2, CRK, CRLF1, CRMP1, CRYAA, CRYAB, CRYZ, CSDC2, CSF2, CSGALNACT1, CSNK1D, CSNK1G2, CSRP1, CST3, CTBP2, CTDSP2, CTNNB1, CTNNBL1, CTNND1, CTPS1, CTRB1, CTSB, CTTN, CUL3, CUL9, CX3CR1, CXCL1, CXCL6, CXCL8, CYBA, CYC1, CYCS, CYLD, CYP19A1, CYP1A2, CYP27A1, CYP27B1, CYP2D6, CYP39A1, CYP3A43, CYP3A5, CYTH4, CYTIP, DACH1, DAO, DAPP1, DAZAP1, DBT, DCANP1, DCP2, DCPS, DDIT4, DDT, DDX1, DDX10, DDX18, DDX23, DDX24, DDX3X, DDX3Y, DDX41, DDX5, DDX52, DECR1, DEPDC1, DEPTOR, DESI1, DFFB, DGLUCY, DHFR, DHX33, DHX9, DIO2, DKK1, DKK3, DLC1, DLK1, DNA2, DNAAF11, DNAH17, DNAJB5, DNAJC3, DNMBP, DNMT1, DOCK1, DOP1B, DPM1, DPYSL2, DPYSL5, DRAM1, DRC3, DRD2, DSCC1, DST, DTL, DTX4, DUOX1, DUOXA1, DUSP1, DUSP10, DUSP14, DUSP3, DUSP4, DUSP7, DYNC1H1, DYNC1I1, DYNC1I2, DYNLL1, DYSF, E2F1, E2F3, E2F7, EBP, ECRG4, EDIL3, EDNRA, EDRF1, EEF1A2, EEIG1, EEIG2, EFCAB6, EFEMP1, EFNB3, EGFR, EGLN3, EHBP1, EHD1, EHF, EIF4ENIF1, ELAVL3, ELMO2, ELOA, ELOVL4, ELOVL5, EMILIN2, EML2, EML4, EN2, ENGASE, ENPP2, EP300, EPAS1, EPHA2, EPHA4, EPO, EPPIN, ERBB3, ERCC3, EREG, ERMAP, ETAA1, ETFDH, EVA1A, EVI2A, EXO1, EXOC2, EYA2, EZR, F13A1, FABP5, FADS1, FADS2, FAF1, FAM111A, FANCI, FARP2, FBL, FBRSL1, FBXO21, FBXW11, FBXW2, FCGR2A, FCRLB, FDFT1, FDPS, FEM1C, FES, FGB, FGD3, FGF1, FGF13, FGF17, FGF19, FGF7, FGF9, FGFR3, FGL2, FHL1, FHL2, FIGNL1, FJX1, FKBP4, FKBP5, FLRT2, FLT4, FMO4, FMOD, FN1, FNDC3A, FNTA, FOS, FOSL2, FOXD1, FOXJ3, FOXK2, FOXO3, FRS2, FST, FURIN, FXYD3, FZD1, FZD7, G0S2, G2E3, G3BP1, G6PC1, GAB1, GAB2, GABBR1, GABRA1, GABRG2, GADD45A, GALE, GALNT6, GALR1, GAPDH, GAS6, GATA3, GATAD2A, GBA1, GCGR, GCHFR, GCLC, GCLM, GDF15, GEM, GEMIN5, GET1, GFUS, GGA1, GGA2, GIMAP1, GIMAP6, GJA3, GJA4, GJB5, GNA11, GNA13, GNAI2, GNB3, GNB4, GNG11, GNG12, GNG13, GNG5, GNPAT, GNS, GOLGA1, GP1BB, GPN1, GPR137B, GPR18, GPR183, GPR37, GPRC5B, GPX1, GPX8, GRAP2, GRN, GRWD1, GSN, GSPT1, GSTM1, GSTM2, GTF2A2, GTF2H4, GTPBP1, GUCY1A2, GYG1, GZMA, H1-2, H2AC12, H2AC20, H2BC14, H2BC15, H2BC3, H2BC9, H4C11, H4C16, H4C8, HACD3, HACL1, HAO2, HAT1, HAUS1, HAX1, HBB, HBE1, HCK, HCLS1, HDAC2, HDAC3, HDGFL3, HECTD1, HEMGN, HERC2, HERC6, HERPUD1, HES6, HEXB, HEY1, HGF, HIGD1A, HINT1, HLA-DRB1, HLA-DRB3, HLA-DRB4, HLA-DRB5, HLA-F, HLA-G, HMGA1, HMGCL, HMGN3, HMMR, HMOX1, HNRNPL, HNRNPR, HNRNPU, HOMER2, HOXB2, HOXB6, HOXC5, HPCA, HPRT1, HRK, HSD17B11, HSF2BP, HSP90B1, HSPA5, HSPA8, HSPB1, HSPBAP1, HSPD1, HSPH1, HTATIP2, HTR3B, HTT, HUS1, HYLS1, IARS1, IARS2, IDH3B, IDO1, IER3, IFI16, IFI27, IFI30, IFI35, IFI6, IFIT2, IFIT3, IFITM1, IFITM3, IFNA21, IFNA5, IFNA6, IFNGR1, IFRD1, IGBP1, IGF2BP3, IGFBP2, IGFBPL1, IGSF5, IKZF4, IL16, IL18, IL1B, IL1R1, IL1R2, IL1RAP, IL1RAPL2, IL2RB, IL33, IL6, IMPA1, INHBC, INPP4A, INPP4B, INPPL1, IPO5, IPPK, IRAG2, IRAK1, IRF1, IRF2, IRS2, ISCA1, ISG20, ITGA10, ITGA6, ITGAM, ITGB1, ITGB7, ITM2B, ITPR1, ITPR2, ITPR3, ITPRIPL2, ITSN1, ITSN2, IVNS1ABP, JAG1, JAK1, JPH2, KALRN, KATNA1, KCNA4, KCNAB1, KCNJ15, KCNJ2, KCNJ5, KCNJ6, KCNJ8, KCNK6, KCNQ1, KCTD12, KDM4B, KDM8, KIAA1755, KIDINS220, KIF11, KIF1B, KIFAP3, KLF10, KLF12, KLF4, KLF6, KLHL13, KLHL27, KLRC2, KPNA2, KRAS, KRT13, KRT16, KRT32, KRT6B, KRTAP5-9, L1CAM, LAMA3, LAMA5, LAMB2, LAMC1, LAMP1, LAP3, LAT, LATS1, LBH, LCE1A, LCN8, LDAH, LDB3, LDHB, LEF1, LEPR, LEPROTL1, LETM1, LGALS3, LIG1, LIG4, LILRB4, LINS1, LMNB1, LMO2, LMO4, LNPEP, LPL, LRIG1, LRIT1, LRP6, LRRC3, LRRC40, LRRC4C, LRRFIP1, LSM1, LTB, LUZP1, LXN, LY75, LY9, LYN, LYPLA1, LYRM1, MAB21L3, MAD2L1, MAFB, MAFG, MAGED2, MAN1C1, MANBA, MAP2K2, MAP2K3, MAP2K7, MAP3K12, MAP3K14, MAP3K7, MAP3K8, MAP7, MAPK10, MAPK11, MAPK14, MAPK3, MAPK6, MAPRE3, MARCKS, MARK2, MAT1A, MAZ, MBD2, MBL2, MC4R, MCAM, MCFD2, MCM10, MCM5, MCM7, MDC1, MDM2, ME1, MED24, MELTF, MEP1A, MEST, METTL21A, MFAP4, MGAT2, MGRN1, MICAL2, MIF, MIGA1, MIPEP, MKI67, MLF2, MLLT11, MLST8, MLXIPL, MMP13, MMP9, MN1, MORF4L1, MORN1, MRC2, MRGPRE, MRPL15, MRPL19, MRPS12, MS4A1, MSMO1, MSX1, MT1X, MTDH, MTERF3, MTHFD2, MTIF2, MTRR, MTX2, MUC1, MVP, MXD1, MXD4, MXI1, MYB, MYCL, MYEOV, MYH2, MYL6, MYO9B, MYOD1, MYOT, NAA38, NAB1, NAMPT, NANOG, NARS1, NBN, NCAM1, NCAPG2, NCF1, NCK1, NCKAP1L, NCKIPSD, NCOA2, NCOA3, NDFIP1, NDRG1, NDRG2, NDUFA5, NDUFC1, NDUFS3, NEB, NECTIN1, NEDD4, NEK4, NETO2, NF1, NFATC1, NFATC2IP, NFKB1, NFKB2, NFKBIE, NFS1, NHP2, NIPAL3, NKX2-3, NKX2-8, NME1, NME3, NME5, NNMT, NOCT, NOLC1, NOX4, NPAS4, NPL, NPM1, NPPB, NPR1, NPR3, NQO1, NR3C1, NR4A1, NR4A2, NRAS, NRBF2, NREP, NSUN4, NTRK3, NUB1, NUDT1, NUMA1, NUP107, NUP133, NUP153, NUP188, NUP35, NUP37, NUP62, NUP85, NXPE3, OAS2, OAZ3, OCLN, ODC1, OLFML3, ONECUT1, OPN3, OR10H1, OR1N2, OR2G6, OR2H1, OR51L1, OR51S1, ORAI2, ORC1, ORC5, ORM2, OSBP2, OSGIN1, OSMR, OSTF1, OXCT1, P4HB, PA2G4, PABPC1, PABPC4, PACC1, PALLD, PALMD, PANX1, PAPSS2, PARD6A, PBX3, PCBP1, PCBP3, PCDH11X, PCGF5, PCK1, PCLO, PCSK2, PCSK5, PDCD1, PDE1A, PDE4DIP, PDGFA, PDGFC, PDGFRA, PDHA1, PDK1, PDPN, PDXK, PELI1, PELI2, PERP, PEX39, PFDN4, PFKFB4, PGAP1, PGAP3, PGBD5, PGK1, PGM1, PHC2, PHF2, PHGDH, PHLDA1, PHLDA2, PHLDA3, PI4KA, PIGW, PIK3AP1, PIK3C2G, PIK3CA, PIK3CD, PIK3CG, PIK3R1, PIK3R2, PIK3R3, PIK3R5, PIM1, PIP4K2B, PIR, PITPNC1, PKD1L2, PKHD1, PLA2G2C, PLCB1, PLCB3, PLCG1, PLCG2, PLCL1, PLD1, PLEKHB2, PLEKHG2, PLIN2, PLK1, PLK2, PLOD2, PLOD3, PLP1, PLP2, PLPP3, PLXNA3, PMAIP1, PMEPA1, PML, PNMA2, PNPLA7, POLA1, POLD1, POLE2, POLR2G, POLR3A, PON1, POSTN, POU2AF1, PPM1B, PPP1CB, PPP1R14A, PPP1R42, PPP1R9A, PPP2R1B, PPP2R2D, PPP3CA, PPP3CC, PRAME, PREB, PRG4, PRIM1, PRIM2, PRKAA1, PRKAB1, PRKAR1A, PRKAR1B, PRKCE, PRKCH, PRKCQ, PRLHR, PRLR, PROM1, PROSER1, PRPF39, PRPF4, PRPS1L1, PSAP, PSAT1, PSD3, PSEN1, PSMA6, PSMB1, PSMB10, PSMB7, PSMB9, PSMC2, PSMC4, PSMC5, PSMD1, PSMD13, PSMD2, PSMD5, PSME1, PSMF1, PSMG2, PTCRA, PTEN, PTGER4, PTGFRN, PTH, PTK2, PTN, PTPA, PTPN11, PTPN14, PTPN18, PTPN6, PTPRB, PTPRF, PTPRK, PTPRM, PTPRO, PTRH2, PTTG1, PUDP, PUM3, PXDN, PXYLP1, PYGB, PYGM, PYGO1, RAB11B, RAB14, RAB1A, RAB31, RAB3C, RAB9A, RABEP1, RABGGTA, RAD21, RAD23B, RAD51, RAD54L, RALA, RALY, RAMP1, RANBP1, RANBP2, RANBP9, RANGAP1, RAP1A, RAP2C, RAPGEF4, RARRES2, RASA1, RASA2, RASIP1, RBFOX2, RBL2, RBM17, RBM3, RBM6, RBMS1, RBMY1A1, RBP4, RCCD1, RCL1, RDH5, REL, RELB, RET, RETREG2, RFC2, RFC3, RFC4, RFK, RGN, RGS2, RGS3, RGS9, RHAG, RHBDL2, RHEB, RHOA, RHOT1, RIGI, RIMKLB, RNASE1, RNASE4, RNASEL, RNF13, RNF144A, RNF151, RNF2, RPA3, RPIA, RPL17, RPL23, RPL23A, RPL26, RPL27A, RPL28, RPL29, RPL34, RPL5, RPS11, RPS18, RPS27A, RPS27L, RPS6KC1, RPS9, RRAGD, RRM1, RRM2, RSRP1, RUBCNL, RUNX1, RWDD3, RYBP, S100A10, S100A6, S100B, SACK1H, SALL1, SALL2, SAP30, SAPCD1, SAR1B, SARAF, SAT1, SATB1, SBK1, SC5D, SCARB1, SCARB2, SCEL, SCP2, SDC1, SDC4, SDE2, SDF2, SDHD, SEC23B, SEC61A1, SELENBP1, SELENOP, SELENOW, SEMA3C, SEMA3F, SEMA4B, SEMA5A, SEMA6A, SERF1A, SERP1, SERPINA1, SERPINB1, SERPINB13, SERPINB2, SERPINE1, SERPING1, SERPINH1, SESN1, SESN3, SETD3, SETD7, SF3A2, SFRP1, SFRP2, SGCA, SGCG, SH3BP5, SH3GL3, SH3KBP1, SHANK2, SHC4, SHCBP1, SHTN1, SIAH2, SIKE1, SIL1, SIN3B, SIPA1L2, SIX6, SKA1, SKA3, SKAP2, SKP1, SKP2, SLC11A2, SLC12A1, SLC12A2, SLC15A3, SLC18A1, SLC1A1, SLC1A3, SLC24A3, SLC25A12, SLC25A27, SLC25A4, SLC25A45, SLC25A48, SLC27A2, SLC29A1, SLC2A3, SLC30A1, SLC30A10, SLC30A4, SLC32A1, SLC35A2, SLC35A3, SLC35B2, SLC38A2, SLC39A1, SLC3A1, SLC44A4, SLC5A3, SLC66A3, SLC6A1, SLC6A15, SLC6A6, SLIT2, SMAD3, SMAGP, SMARCA2, SMC2, SMCP, SMDT1, SMN1, SMO, SMOX, SMPDL3A, SMPX, SNAP23, SNAP25, SNRPB2, SNRPN, SNTB1, SOD1, SORD, SORL1, SOX1, SOX30, SOX7, SP1, SP100, SPAG9, SPARC, SPCS3, SPEN, SPMIP4, SPPL2A, SPRR1B, SPRY1, SPTBN1, SQLE, SRA1, SRI, SRM, SRPX, SRSF2, SRSF6, SSBP3, SSRP1, SSTR2, ST3GAL1, ST3GAL4, ST6GAL1, STAG3, STAMBP, STAMBPL1, STAT1, STAT4, STAT5B, STAT6, STIL, STK25, STK26, STK39, STRBP, STXBP6, STYXL1, SULF1, SULT1A1, SUMO1, SUPT16H, SUSD4, SVEP1, SWAP70, SYCE2, SYCP2, SYK, SYNPO2, SYP, SYT11, SYT17, SYTL1, SZRD1, TAAR6, TAB2, TAB3, TAC1, TACC1, TAF1C, TAL1, TALDO1, TARDBP, TAT, TBCA, TBK1, TBL1X, TBX18, TBX3, TBX6, TCEA2, TCEAL9, TCF7L2, TCIM, TCP1, TDO2, TEAD2, TENT4A, TESMIN, TF, TFDP1, TFPI2, TFRC, TGFB1I1, TGFB2, TGFBR2, TGFBR3, THEMIS2, THY1, TIAM1, TIMP2, TJP2, TLN1, TLR1, TLR2, TLR7, TMC4, TMCC1, TMED4, TMED5, TMEM121, TMEM143, TMEM158, TMEM168, TMEM176B, TMEM232, TMEM267, TMEM37, TMEM39A, TMEM86A, TMPO, TMPRSS11A, TMPRSS2, TMSB15A, TMSB4X, TNC, TNF, TNFAIP3, TNFAIP6, TNFRSF10D, TNFRSF1A, TNFRSF21, TNFRSF6B, TNFSF10, TNIK, TNIP1, TNNC2, TNNT1, TNP2, TNRC6C, TNS1, TNXB, TOB1, TOP2A, TOR2A, TOX3, TP53, TP53I11, TPM2, TPM3, TPP2, TPTE, TRA2A, TRAF1, TRAF2, TRAF4, TRAM2, TRAPPC12, TREM1, TRIB1, TRIM25, TRIM27, TRIM38, TRIM52, TRIP13, TRMT1, TRNT1, TSPO, TSPOAP1, TTC23, TTI2, TTK, TTLL3, TTR, TUBA1A, TUBA1C, TUBB4A, TUBG1, TUG1, TWF1, TWIST1, TXNIP, TYMS, U2AF1, UACA, UAP1, UBA52, UBE2D1, UBE2D3, UBE2H, UBE2L6, UBE2M, UBE2S, UBQLN4, UCP2, UGT1A5, UGT2B17, UGT2B4, UGT3A2, UMPS, UNC5B, UPB1, UQCRB, URB2, UROC1, USH1C, USP15, USP18, USP47, USP7, UTP23, UTY, UVSSA, VANGL2, VCAM1, VCAN, VCX, VDAC2, VEGFA, VPS26B, VPS37C, VRK1, VSIG10, VWF, WASF1, WDR53, WDR6, WEE1, WNT16, WNT5A, WWC1, WWP1, YEATS2, YEATS4, YPEL5, YWHAH, YWHAZ, ZBTB20, ZBTB35, ZDHHC12, ZFHX3, ZIM2, ZKSCAN1, ZMAT4, ZMIZ2, ZNF175, ZNF189, ZNF222, ZNF260, ZNF287, ZNF395, ZNF419, ZNF423, ZNF425, ZNF462, ZNF560, ZNF652, ZNF93, ZSCAN10, ZSCAN2
